Gene lists read by software from the paper's tables and supplementary files (Rummagene). Names were converted to human gene symbols, whatever the organism studied; row order is not kept.

Genes (8): BRAF, KRAS, FGFR1, NF1, ALK, PTPN11, HRAS, NRAS
Column: v1.xml-Table_2-Genomic_aberrations_RAS-MAPK_pathway_in_relapse_tumors

Paper: PMC4775079
